Gene lists read by software from the paper's tables and supplementary files (Rummagene). Names were converted to human gene symbols, whatever the organism studied; row order is not kept.

Genes (9): C12orf57, SLC6A1, C6, C9, C4A, C5, C2, C3, C7
Column: sciadv.ael2086_sm.pdf-33-Numbering

Paper: PMC13754019
